Paper: PMC8318287
Gene lists read by software from the paper's tables and supplementary files (Rummagene). Names were converted to human gene symbols, whatever the organism studied; row order is not kept.

Column: pone.0254175.s005.xlsx-S2_Table_revised-Unnamed_1
Caption: 002, GYPB gene, and Diego and its Band 3-Memphis variant (ISBT 010, SLC4A1 gene) (**S2 Table**)  ISBT nomenclatures of the blood group systems presented in Table 1, with archaic genotypes and Phred-score posterior probability.REF: reference base, ALT: alternate base, GT: (unphased) genotype. DP: read depth, GQ: Genotype Quality, PL: phred-scaled genotype likelihoods, A:C:G:T: number of A,C,G,T bases, IR: Number of reads with InDel starting at this position, PP = Phred-scaled posterior probability for genotypes AA, CC, GG, TT, AC, AG, AT, CG, CT, GT, in this order; 0/0: homozygous reference allele, 1/1: homozygous alternate allele, 0/1: heterozygous. Blue font: ABO key functional changes [18].(XLSX)  Click here for additional data file
Genes (10): FUT1, GYPB, KEL, RHCE, ACKR1, SLC14A1, RHD, FUT2, SLC4A1, ABO

Column: pone.0254175.s006.xlsx-S3_Table-Unnamed_1
Caption: data are within the paper and its S1 Fig, S1 and S2 Files and S1–**S3**  Genomic information and genotype posterior probability of the other red cell blood group polymorphisms observed in the Denisovan and Neanderthal individuals.REF: reference base, ALT: alternate base, GT: (unphased) genotype. DP: read depth, GQ: Genotype Quality, PL: phred-scaled genotype likelihoods, A:C:G:T: number of A,C,G,T bases, IR: Number of reads with InDel starting at this position, PP = Phred-scaled posterior probability for genotypes AA, CC, GG, TT, AC, AG, AT, CG, CT, GT, in this order; 0/0: homozygous reference allele, 1/1: homozygous alternate allele, 0/1: heterozygous.(XLSX)  Click here for additional data file
Genes (8): KEL, FUT2, XK, SLC4A1, SLC14A1, ABO, RHD, FUT1
